Source: Rummagene, which extracts columns of genes from supplementary tables. Genes are given as human symbols even where the study used another organism, and not in the table's order.

Genes (10): PIK3CA, AKT1, EGFR, SF3B1, TP53, ESR1, ERBB3, FBXW7, KRAS, ERBB2
Column: 41419_2019_1770_MOESM1_ESM.docx-0-Breast_cfDNA_v2
Caption: Solid Tumor Assay, Oncomine™ Focus Assay, Oncomine™ Comprehensive v3 Assay were used (Supplementary Table **1**)  Supplementary Table 1

Genes (11): KRAS, ROS1, NRAS, BRAF, TP53, MAP2K1, ERBB2, ALK, PIK3CA, EGFR, MET
Column: 41419_2019_1770_MOESM1_ESM.docx-0-Lung_cfDNA
Caption: Solid Tumor Assay, Oncomine™ Focus Assay, Oncomine™ Comprehensive v3 Assay were used (Supplementary Table **1**)  Supplementary Table 1

Genes (50): HRAS, KRAS, MET, FLT3, ERBB2, ESR1, FGFR4, ARAF, GNA11, ERBB3, IDH1, FBXW7, EGFR, SMAD4, MYC, BRAF, CCND1, AKT1, MAP2K2, FGFR2, NTRK3, PIK3CA, CDK4, PDGFRA, CCND2, FGFR1, NRAS, DDR2, ROS1, AR, RAF1, FGFR3, SMO, CHEK2, IDH2, ALK, CDK6, NTRK1, RET, CCND3, CTNNB1, SF3B1, MTOR, KIT, MAP2K1, GNAS, PTEN, APC, TP53, GNAQ
Column: 41419_2019_1770_MOESM1_ESM.docx-0-Pancancer_cfDNA
Caption: Solid Tumor Assay, Oncomine™ Focus Assay, Oncomine™ Comprehensive v3 Assay were used (Supplementary Table **1**)  Supplementary Table 1

Genes (22): TP53, NOTCH1, MAP2K1, PTEN, BRAF, PIK3CA, SMAD4, FGFR2, MET, ERBB4, CTNNB1, DDR2, STK11, FGFR1, KRAS, ALK, EGFR, ERBB2, AKT1, FGFR3, NRAS, FBXW7
Column: 41419_2019_1770_MOESM1_ESM.docx-0-Solid_Tumour_DNA_Kit
Caption: Solid Tumor Assay, Oncomine™ Focus Assay, Oncomine™ Comprehensive v3 Assay were used (Supplementary Table **1**)  Supplementary Table 1

Genes (47): JAK1, KRAS, MYC, IDH1, FGFR3, DCUN1D1, ERBB4, ESR1, APC, CCND1, BRCA1, RAF1, KIT, FGFR4, MAP2K2, ROS1, ALK, CDK4, PIK3CA, AKT1, RET, JAK2, MYCN, NRAS, JAK3, FGFR2, CDK6, ERBB3, MED12, SMO, IDH2, ERBB2, BRAF, GNAQ, AR, BIRC2, MET, NF1, HRAS, GNA11, FGFR1, MAP2K1, EGFR, DDR2, PDGFRA, MTOR, CTNNB1
Column: 41419_2019_1770_MOESM1_ESM.docx-0-Focus_DNA_Assay
Caption: Solid Tumor Assay, Oncomine™ Focus Assay, Oncomine™ Comprehensive v3 Assay were used (Supplementary Table **1**)  Supplementary Table 1

Paper: PMC6624284
